Paper: PMC4082572
Gene lists read by software from the paper's tables and supplementary files (Rummagene). Names were converted to human gene symbols, whatever the organism studied; row order is not kept.

Column: 11357_2014_Article_9648.nxml--Number_of_differentially_methylated_probes_per_gene
Caption: probes (listed in supplemental Table 3S) occur without changing the expression status of the **2**  Aging-related differentially methylated genes with eight or more differentially methylated probes but lacking a change in gene expressionCA10EYA4FLRT2MAGI2NRG1PAX3PITX2SPTBN4
Genes (8): ZNF454 SFRP2 GABRA5 GRIA2 SOX11 DIO3 SHISA6 KHDRBS2

Column: 11357_2014_Article_9648.nxml--4
Genes (6): BCL2L2 LYPD1 SH3BP2 AHRR TMEM132C OSR2

Column: 11357_2014_Article_9648.nxml--8
Genes (8): MAGI2 PAX3 FLRT2 SPTBN4 PITX2 NRG1 EYA4 CA10

Column: 11357_2014_9648_MOESM2_ESM.xls-sTable_2S-Unnamed_29
Caption: To evaluate genome-wide effects of aging and WY**1**  (XLS 7166 kb)
Genes (375): CTBP2 ARMH1 LDOC1 GAS7 GJB5 KCTD4 FAM43B EFEMP1 ZNF714 F2R CD6 LPP LHX1 TRIM15 SLC25A42 DOCK1 SIGIRR GSDMB SKAP2 LUZP1 GPR78 IQSEC1 OR5P2 PROM1 SLC9A3 NCOR2 CD163L1 PTCHD3 APOBEC3D SNED1 CD300E RHAG GCK SGPL1 PRDX5 DAXX SLC9A9 NBL1 PALM3 MSRB2 EOMES FRAT1 ARHGAP26 ACOT2 FAM3B TACR1 SULT1C4 NIPAL1 TGFBI SHANK1 ABHD17A ADGRB1 KY ZNF232 FOXI2 PROX1 GRK3 RAI1 ARK2C EPHA2 SMARCD3 ADAMTSL5 SLC25A53 SLC2A1 EFNB2 GSX1 ETV6 HEYL CUX1 BAZ2B TBX15 INPP4B ZFHX3 CNGB1 SELENOV GOLT1A TMEM25 BORCS5 JDP2 PKP1 FZD10 SLC10A4 ATP4A GFRA4 COL23A1 SLC4A1AP PLPP2 LRIT1 ADAM12 ANPEP LRRC23 TNS1 HAS3 KCNE5 CDH2 CST9 ZNF251 NPY2R THSD4 RINL BASP1 LHX9 ORMDL3 INTU RPS20 HPSE SP140 DNAJC9 SHMT2 CYYR1 RAC2 CTSZ GAB4 CIZ1 PID1 USF1 PADI2 NCKAP1 TRIO FANCI RIMS3 LRRC24 SMYD3 AHRR NIBAN3 CD79B ZNF287 SLC25A21 MAFG SVOPL ODAD2 FAM135B ZNF831 UBE2H ZSWIM5 BCR IDO2 COLEC12 PLEC TRIL NEXN GSC2 SFTPD EHMT1 COL8A1 EFHB HIC1 HGFAC ACBD4 SLC39A7 NEUROD4 LAIR1 CCDC88C LBP SLC23A1 AGAP2 FAM53B HDAC11 NDE1 NEURL4 FAT1 TMEM47 UPK3A CLXN PTPRCAP LPAR5 MLXIP RPUSD3 EVX1 TXNDC2 TRH EFNB1 NFIL3 TBC1D12 SACK1C PAX5 TRO UBQLN3 COX19 ANP32A FBXO39 BCL2L2 CUTA SNRPG MANEAL THBD HK1 NIPSNAP2 ZNF3 VSX2 IFT22 LRP1 KLC2 UGGT2 PTK7 CD96 RTL8A ABHD10 FBXO32 DSG2 CYFIP1 SMOX CMTM4 KLHL34 NES STX17 WDR45 CNTN3 TMEM266 AGO2 RPL23A CCK HOXD4 ATP8B4 ARHGAP22 LRTM2 MRC2 NXPH3 PCDH9 CISH BHMT BLK OBP2A SWAP70 DOCK10 ISLR2 MYO1C RPRML WHRN ZSCAN12 AGO1 LYPD1 POLR1B MRTO4 RGS7BP ERBB4 TCEA2 HDLBP PXDN FAM222A SLC1A4 MBP CD2 MEIS3 PIK3R5 TMEM52B TNF OSR2 WNK2 ROBO1 UGP2 INS-IGF2 ST6GAL1 JAKMIP1 B4GALT3 ATP11A INSYN2A MYOD1 SLC22A2 MAF1 HS3ST2 CABLES1 CHRDL1 KRT19 HCST TMEM229A LIN7A ARHGEF1 FOXA2 CPQ PARD6A RNF150 ASAP2 ISL2 IGF2BP1 PSMA8 ARSJ TRIM36 RANBP17 DEPDC5 KLF6 SHBG DSE ATP8B2 NRXN1 SPOCK3 FAM149A ANKRD33B SYT7 ZFP3 SLITRK1 WDFY3 GNA15 HUWE1 SEMA3D KCTD8 RGR KCP PDE4A STOX2 LTB4R HIPK2 C8orf34 RREB1 DISC1 LGALS1 STEAP4 EED COMT NETO1 TM6SF2 TLK1 RIC3 TIAL1 GRB7 ARMC3 TLCD1 NTN1 TREML4 NOTUM CHLSN IL32 TMEM132C CORO1B KIF13A FAN1 ABRA TRIM59 PTGFR CCL5 ARHGEF3 RAB34 PDHX SLC68A1 CLIC5 SRGAP3 TTC7B TP53I3 MTRR ZBTB7A ZFAND3 ATIC SH3BP2 LHFPL6 ZBED2 P4HA2 TAGAP RPL3 WFDC3 MYO1D CYRIA NOP14 FLNB RAB3C C6 WRAP73 HAS1 DNAJC7 FOXC1 ZNF582 NIPAL3 CDK2AP1 CBLN2 SHISAL2A FANCG SEC31B ANKS1A MRPS18B PLCB3 TUBA3C MTHFSD FAS ADAM22 UBXN1 PLSCR1

Column: 11357_2014_9648_MOESM2_ESM.xls-sTable_2S-Unnamed_30
Caption: To evaluate genome-wide effects of aging and WY**1**  (XLS 7166 kb)
Genes (37): GNAO1 TXNRD2 LTB4R2 DOCK1 ZNF22 RAB1B PTPRCAP INS PARP10 ZBED2 CNP MYH11 ZCCHC18 LRRC14 DNTTIP1 SAT2 ABCA3 PPP1R10 WDR97 INS-IGF2 GTF2F2 INSYN2A CDKN2B ENO2 ACTA2 TTC36 SUPT7L CACNA2D4 TRMT112 CD300LD ARHGAP30 RXRB FAM222A ACD APIP NOP14 CD96

Column: 11357_2014_9648_MOESM2_ESM.xls-sTable_3S-Unnamed_29
Caption: To evaluate genome-wide effects of aging and WY**1**  (XLS 7166 kb)
Genes (2272): TRAF3 TRIM45 LAPTM4B RHOBTB3 PPFIA3 WNT6 MICAL2 ACAN PHF19 GABRA6 NDUFA7 CFAP61 SORBS1 VMO1 SLC18A3 PYCARD SPRY4 FZD7 OLIG1 ZNF35 VGLL4 PHYHIPL ARHGEF9 MTFR1L GLRA3 MSX2 GFRA1 FGF18 NUP214 DLG3 CLVS1 LMBRD1 OSBPL2 SSBP3 SARDH ODAM RBMS3 CXCR1 TNP1 SYT9 C16orf86 TGFB2 ARTN MALL CTNNA2 BTG3 PRDM10 CPA2 COBL PLA2G7 CYB5R2 ARB2A CRLF1 HTR1A RIMS2 EHMT1 CCDC9B KLF14 PHOX2A PDE4D ASCL2 H2BC11 NXPH1 ABI3 PKP2 NPR1 FAM180A ATG9B CHST9 TP63 TDRD10 GLS2 ZNF606 MANSC1 HS6ST2 LIX1 PCDHGB5 XKR6 CDH4 WWC1 PADI3 WFDC12 CHAT RILPL2 FES SMPD3 STK32B KLK5 HDHD5 HYDIN ZNF598 NEUROG1 ATP5MC2 EBF4 CIMIP5 RSPO2 PGD CAV2 PKDREJ CYP21A2 KCNK2 GRM8 TMPRSS6 KRT7 CDKL2 TBXT DLK1 PTH2 CLRN1 STAG3 ALKAL1 STAT1 RASL12 CTTNBP2 SLC34A2 PDHX LDLRAD4 BRF1 CD274 CHMP4C DGKG C5orf47 DLG4 CPEB1 GABRG3 SLC22A8 GRIK1 GNA11 ANK3 CRYGD OPA1 POP1 ZCCHC12 NPC2 CTSA FAM78B HGF PCDH8 CACNA1D PTP4A1 GTF2IRD1 EFS PRKD1 INSC DES SORCS1 AADAT PTP4A3 DCAF12 QRFPR TRPC6 HSPA12A NHLH2 AWAT2 RAP1GAP IGFBP1 MITF TP53INP1 JPT1 PLD5 SLC16A14 CRB3 MAP6D1 GTPBP3 FERD3L ARHGEF10 SHISA6 HTR5A SLC49A3 ARID1A FGF14 SMOC2 GPR158 ENTREP1 UGT2B15 SH3GL1 ENPP3 ZNF292 LYPD5 MMP28 FOXD2 SAGE1 COL5A1 EPS8L2 INPP5A GRPEL2 MBL2 ACADL CHST3 CIMIP1 CCL15 OR6C3 UNC45A MT1A RPS5 HAO1 DNAH17 GPR26 PRKAG2 AQP2 FNDC1 ZNF502 LAMC2 SH3PXD2A DRD5 OPRD1 LRGUK CLDN10 SPOCD1 TBC1D26 SH3BP4 P3H2 PLS3 CRYM NLGN2 ZBTB17 METTL8 CLIP3 IDS SIX2 XKR4 SNCAIP GPR160 TBC1D21 GRM7 WNT3A SPTBN4 DNAJC5G NFAM1 SLC25A41 KLC2 SH2B2 ATP10A KCNMB3 EFNA3 PLPPR3 GIMAP7 KCNA7 ZIC3 TMEM132E SIK3 C11orf87 NXN PLP1 HSD17B1 KCNS2 AGXT2 RAB36 HPCA IL1RAPL2 PDGFRA MAB21L4 SLC5A10 FAM20C CDC40 KL MMP11 KCNH2 KRTAP5-3 ADNP FOXG1 KREMEN2 BLCAP NPY TMEM54 IKBKE SV2C GRAMD1B PHACTR3 PCDHA6 FRAS1 HES6 RYR3 MKX ADCY9 TAS2R16 KCNQ1 RARA NAV3 C2CD2L GNAI1 FGFR3 PRKAA2 SLC22A17 ZNF613 ZNF629 PRDM1 MS4A4A LTB4R CST5 CREB5 TM4SF5 ESPN SCG3 PAM SOX8 ESRRG CBS LDLR SACS KCNK17 ISG20L2 GAS2L1 ZNF300 HTR2C DBNDD2 TMEM181 THSD7A LMO3 IL4I1 HOXC4 MMP15 ANO5 RTCB SLC39A4 AXDND1 ALDH3B2 TAC1 CDYL RERG UMODL1 FBLN2 HK3 CDK10 OPRM1 NRG2 BRCA1 MAP7D1 ZNF25 ZNF662 CNIH3 SH3RF3 KRT23 IGSF22 ARMCX6 DRAM1 NFKBIZ ZBTB4 MID1IP1 SAMD14 BLOC1S2 EIF5A FZD9 HPCAL4 RTN1 ENTREP2 CIDEA VWA5B1 ZNF154 ST6GAL2 TLE6 VGLL2 TEX11 TENM2 IFIT3 ESPNL CCDC22 PRIMA1 ANKRD22 SOX9 IRS2 EPHA3 TSKS FBRSL1 MYO1E SOX7 NKX6-1 SLC8A3 MKI67 SPATA13 NKAIN4 IGF1 TNS3 GFM1 PRRX1 SP8 RASL11B SLC38A10 WWTR1 ZFPM2 BMP6 TNIP2 MEAK7 PIP5K1C NSMF SSC5D TMEM132B WDR37 MTHFSD TAMALIN CASKIN2 SLC35G2 TUBA8 PPP1R13L MCOLN3 RARRES1 TSBP1 DCHS2 TOM1 PEX26 CDK11B EPHA5 BMF SLC45A3 TENT5A KANK1 ZBTB16 SULT1A1 GSG1L UPK1A SERPINB9 ZNF608 DAAM2 APLNR PCDH19 POU3F3 MSC DNAH8 GALNTL6 ZNF648 CILP2 CDH3 IL2RA TMTC1 GDAP1L1 SNX31 LBX1 MCHR2 EIF4E3 SERTAD2 PCLO PCDHAC1 RASL10B DAZAP1 GDF15 ARID1B TRPM2 NHSL3 GRIK5 PIWIL2 FGF19 DUSP26 IL17RE SLC44A4 GPR150 ZNF667 REM2 QTMAN GDF2 XAGE3 PROC SSTR4 CARTPT MPP2 TRIM67 RGS17 FMNL2 SMAD1 ASIC2 KCTD4 CA7 CD81 ADGRD1 CHD9 HRC MYOZ3 CLDN3 RBP7 ANO1 KCNN2 TPPP SCTR USP35 HMGCLL1 CPNE7 SCN5A CLSTN1 THRB KAZALD1 KRTAP5-9 LY96 KCNA5 INSM1 MCC CREB3L3 PCDHA7 PCP4L1 LRRC27 GJD2 RASGEF1B KRT40 ZNF471 LRFN3 ARFGEF3 DKK1 PCDHA1 COMT PDE8B SPARCL1 COL26A1 SFXN3 NLGN1 MESP1 ZNF717 STXBP2 FKBP7 FKBP5 CDH13 ZNF497 PTGER3 NDE1 COL4A2 GLMN LAIR2 CSMD1 DRD2 DNAH14 C3 RGS20 TRIM2 SORBS2 LAMC3 CAMSAP1 IGF2BP3 TERF2IP NSUN7 SOX1 CARD14 GRM1 HDAC4 BAIAP2 TAAR6 PIWIL1 SYCE1 TIPE3 PELI2 FLYWCH2 CD4 APCDD1L FAM241B EPB42 APCDD1 ADGRA1 UBXN2A MOG SYT15 C17orf58 PGM3 FUT9 IRX2 TDRD12 FLRT2 MCF2L NT5C1A RNF157 SH2D3A CTNND1 SBSPON ATP2B2 PTPRM CNGA3 DKK3 ERCC4 ZNF785 TRIM69 DCBLD1 PGA5 MAL2 SDR42E1 KCNJ6 EFR3B CA10 DACH1 PITX2 VAV2 GPATCH3 DNMT3B TNMD ADAMTS20 MC5R CRACDL BACH2 PTN ECE2 ZNF354C SLC44A3 SCN1A CLVS2 LDB3 HOXD8 ATP6V1B2 SUGCT SNX29 LAMA5 DEAF1 TMX1 PHF13 HMGA2 C1QL2 ZNF85 CASR SACK1F TAP2 GALNT18 FIMP1 AGAP1 DYNC2I1 ATP2A1 ANKK1 PPFIBP2 NRSN1 KCNIP1 NTSR2 CAPN2 RUSC1 APBA2 PLD3 DEFB132 STK32A PTHLH PCDHA12 SRRM4 TENM4 DUOX1 C3orf52 ABHD2 FGF21 VIPR1 TMEM220 NBEA RTBDN PDZD2 KCNJ5 ANO3 LRP3 SSTR1 WT1 IGFBPL1 ZNF135 SPEF1 BCL2L1 FSTL3 ARHGEF12 MECP2 PITPNM3 GC BSND EEF1A2 STBD1 JPH4 ZHX2 EGLN3 NFIB SLC7A10 RP1L1 AIG1 CPM N4BP1 YOD1 LVRN ACTC1 PDGFC ACTN2 ESYT3 OLFM3 FBLL1 MEOX2 ZNF575 BMP8B FEZF2 MATN2 DYNLT5 FIBIN SPATC1 NOVA1 PAPLN KLHL1 TRPV1 PDX1 CHRNA4 SETMAR PTPRH TUBB BFSP2 CHRND CALB1 GJA1 SALL3 RRM2B DPP6 BSX SYN3 TJP1 RESF1 NPLOC4 WNT9B DNAJB6 SLC34A1 EYA4 FHIP2A SMURF1 TNFSF11 AQP4 STAB1 OBSL1 DACH2 OR5A2 CAVIN3 VSIG2 KCNS3 CABP4 SERPINE2 TDRP TXNL1 FAM163A GALNT11 CHCT1 B3GNT7 SLC26A5 IL18BP WDR11 BACE2 TLX1 C1QC UQCC4 KCTD1 GASK1B BMP4 NOS1AP PTH1R CORO2B TRAPPC9 SPP1 FREM2 GNA14 FAR2 TCEA3 GHR DUOX2 CNTFR ZNF560 SLCO1C1 SPMIP5 SCN10A DUSP6 CRB2 CCR8 NMNAT3 MAF1 CACNA2D1 FAIM2 OLIG3 RBP4 NPTX2 SRD5A2 MLST8 EN1 IGFBP7 BMP7 PPIF UTRN DAGLA ITGA6 KLF7 NHLRC1 CRISPLD2 CACNA1A RIN3 SPTB CACNG1 ANKRD30B XIRP1 DAPL1 ELANE STX1A FGF12 RFX6 KCNH5 ATP2B3 ADAMTS8 BDNF TANC1 GYG2 CSMD2 EXD3 PDE1B SACK1H TWIST1 NPAS3 ANKLE1 SHANK2 ZFR2 JTB TDRD5 PLEC PTGDR SCRT1 FHL2 CDC42BPB LEPR KCNK1 COLQ BIK SYT1 EN2 ZNF385B PHLDB3 PLXNA1 PLXDC2 DCN VENTX NXNL2 LOXL1 GSTM1 LINGO4 ATP1A2 FAAH RIPPLY2 PLCE1 SCUBE1 PDE7B SYNE2 MYRIP TCF21 LAPTM4A CEP104 XPO4 KRTAP1-5 RNF180 LTK SPRR2A HCCS KHDRBS2 ANKIB1 UGT1A10 DNAAF3 LHFPL4 FGFR2 HAAO GLT1D1 PAQR9 KLF5 TKT HAGHL SRC ZNF586 PDYN RPA2 RHOBTB1 RPS6KA3 LCLAT1 FLT4 NMBR TSSK3 SFRP4 H4C6 CACNA2D4 TOMM20L PTPRF SGCA SYNDIG1L PPP2R3A SCGN MOCS1 MYOCD COL18A1 DGKK FAM181B ZPBP SLC38A3 RBFOX3 TAF7L SLFN12 ZSCAN1 USH2A NRXN2 PPM1L SLC15A1 ARAP3 ZMYM1 VAX1 INSYN2A KLHL35 HLA-DPA1 P2RX2 PDE4DIP HEXIM1 DUOXA2 TRIM58 GMEB1 TMC2 TIGD3 ZBTB18 ADAMTS16 OR52I2 CCDC47 TMEM190 C21orf58 HEPACAM AJUBA CADPS2 CD302 ZNF81 GPR12 KCNB1 CRTAC1 MAGI1 CHDH GMPR PRDM6 PPP1R9A SIRAL2 PTPN21 ANO2 BMPER PTF1A KCNA1 CACNG4 NKX2-2 DTX1 B3GNT9 ASCL4 SUPT20H GOLM1 UBD CBLL1 ITGA2B KIF17 CFD SAMD12 KREMEN1 ZNF660 HOXA9 RASGRF1 PLPPR2 CCDC33 TXNRD1 GUCY1B1 DHH TRABD ARMCX2 AKAP5 EIF4EBP2 GABRA3 SHBG SETD2 PKD2L2 FAT4 FMN2 ABCF1 CITED4 FBXO47 ALDH1L2 RETREG2 GSE1 UPF1 CDKN1C C2orf69 NRK PRR16 HLA-DQA2 HTR6 CGNL1 MLC1 DNMT3A EGR3 LEF1 GABRB2 NGFR MRPS15 DIRAS1 APOB SCGB2A2 PNMA5 MYCBPAP OSBPL1A PDE6H PRKX VPS18 HOXD13 FSTL4 ADAMTS13 DNAJB8 NOX3 SHC4 NUP98 SLC2A14 NGF GRINA RALYL MMP16 SDK2 SPON1 DCLK1 TRIM44 ZNF394 SH3GL2 MCAM ZNRF2 NTSR1 ZNF665 TSPAN16 PGR RIMS1 ICA1 SCNN1D GABRA5 LPCAT2 NKX2-1 ZNF442 HMCN1 SVEP1 ZNF549 GATA6 SLC49A4 FOXF2 MEIS1 PKM APCS PLXNA3 CFHR2 PKP3 CAB39L HIVEP2 MAST4 JUP RBPMS S100A16 SLC25A2 ATP6V1B1 HAPLN4 QNG1 ERC2 ZSCAN18 FABP7 GABRA2 SLC6A17 NXPH2 OSBP2 SERINC2 HMX3 TRAM1L1 WNT1 KCNH3 CEACAM6 METTL27 VPS52 SLC22A11 WSCD2 VWA3A ZFP28 PDE11A MYH13 TENT5B STMN2 KCNK3 HOOK1 SCHIP1 GLI3 PODN DGKZ DMRT2 ARSI SEC14L3 RNF220 ALOXE3 MAST1 PKD1L2 DOCK1 ZIC1 MPPED2 MMS19 DCAF12L2 LHX5 NOVA2 TFAP2C SYNJ2 TTLL8 CNNM1 WDR72 ALDH7A1 ALDH1A3 MATN4 JPH3 FIGLA PALD1 AHNAK POLR1G RXRA RPH3A NKAIN1 MOXD1 AIRE EPHX3 RHPN1 PLB1 PUS3 PARVA RAC3 MAPKAPK2 CHRNA5 MPP3 NSD2 FSCN1 CHRM2 F3 HLX SOX3 ERICH6B PAG1 KMO TNXB OPTC GPSM2 SNX16 SLC2A9 PHKA1 GHSR ACSL5 ARHGEF17 KCNG2 SCARF2 LTBP3 DDO SLAIN2 PWWP2B STC2 C1orf94 EBF3 HOXA13 GPC6 TCAP HSPB6 SNRPD1 PTPN13 RAPGEFL1 TFAP2E HBE1 HCRTR2 CRISPLD1 SLC32A1 GALR2 KRT222 FRMD3 VSTM2B PCDH20 DBX2 CBX5 FOXE1 DOK5 CATSPERE EXT1 PYGO1 HTR4 COCH SIK1 IRX5 ALK OSR1 GLDN SLC25A18 EPHA7 CBLN1 COL1A1 C22orf39 UPK2 PRKN TBX18 KLK10 SGMS1 FAM53C VASH1 DPP4 KCNK10 RGS22 WTIP FAM171A2 FN3K ZYG11A AHSP TSPAN9 PRXL2A BCAP31 NUFIP2 LRP5 CHGA GRN EMCN FOXF1 FGFR4 LSAMP IQSEC3 SATB1 PCP4 SYT6 ZFP41 DSCAML1 SLC7A4 R3HCC1L BANP PHACTR2 DDX43 MLPH FUT3 IGSF21 PCDHA2 PAX2 NAF1 POLE2 ACVRL1 FXYD2 SULT4A1 VWF SDC1 SLC22A23 PRDM13 ZNF141 ONECUT2 SYNPO2L RHBDD1 SLC36A2 CYP26B1 RPS12 PCDHB15 ADGRF5 RPS6KA2 PGLYRP4 HPRT1 RGS12 DDX25 TGIF1 PPARG TTC16 KDR DLGAP4 TRIOBP MSGN1 PTPRG OBI1 AHDC1 BARHL2 MARVELD1 WFDC2 C2CD4A UCP1 RNF207 HAPLN1 TNFRSF8 MRPS18B MAGI2 PARD6A TEF ABCG1 TMEM41B ACSF3 SLC35F3 HABP2 PAX1 SPEM1 TMEM26 HMX2 ARID5B LAMA1 POU2F3 MSX1 DUSP22 COQ7 MAPK8IP1 PRDM11 PEX5L GATA4 FIGN AMER3 GUCA1A CD248 ARC SNX32 ADAM33 PAK3 CELSR1 DCC MACROH2A1 ANKRD30A ZBTB46 CCDC78 CCNJL SLC2A10 TACC2 PKNOX2 UMOD KPRP MAPK10 BHLHA9 TOPAZ1 FCRL4 NLRP11 SOX14 NIPSNAP1 CHRNB4 CACFD1 SESN2 DEFB123 ITGAE LPIN2 SRCIN1 HTATIP2 LIMD1 SOX21 GPR17 CDC42EP4 LDAF1 KCTD11 CNN3 EXOC3 GALNTL5 PHF21B RHO ZNF804A KRTAP21-1 TTC13 SART3 MS4A2 FGF11 CACNA1C RAP1GAP2 GDNF EEF1B2 FBLN7 SYCP2L ZNF274 LRRC3B LHX2 ABCA7 CACNA1G ACTA1 PACRG UNC5CL POLR2C SLC22A3 RAPGEF3 PROZ PAX9 RPL31 PAX3 ZNF611 CNTN4 PSG4 DKK2 GPHA2 CALCA GPR39 DMRTA2 TM9SF3 ARX IRX1 GSTM2 TMEM45B EPCAM IRGC MEOX1 KITLG MTNR1A ANGPT1 LRRFIP1 TBX20 CRCT1 KCNN3 TCF25 ZFP57 CPED1 PRPH NTRK2 FRK HOXD11 C1QL3 NDUFC1 PTPN12 HNF4A DNASE1L1 HECA SEMA6C METTL18 ANK1 CPNE4 ADGRL4 ZNF205 BARX2 CR1L SEMA3B SULT2B1 MAG HIVEP1 ZFP2 GATA2 ALX3 EFR3A CACNA1H GABBR1 SYT12 TTLL10 ACR ZNF536 G3BP2 PPP1R16A ITM2B BRINP2 UACA HOXD10 ALPL CHRM3 TAL1 ACOXL CDH23 SFT2D2 ADCY4 METAP1D GABRE FBN1 IL17D KIF26A LMNB2 COL9A2 ARHGEF4 RLF EYA2 LAYN SETD3 LRRC74A MAD1L1 KCNMA1 DBNDD1 CNTNAP2 DBX1 PARD6G TMEM128 WDR17 NOTCH3 BRSK2 ZNF101 PKD1 PRRG3 EBF2 CHODL NTF3 PCK1 CAST TMEM97 ELMO1 NPHS1 MEF2C IGSF10 HHIPL1 FBXL18 RPTOR CRABP1 TNPO2 ASPG CHP2 PGBD5 ADCYAP1 PPHLN1 GRIA3 BAHCC1 OCA2 HS3ST4 KALRN NET1 ZMYND15 PROK1 USH1C NRAP LRPAP1 DOCK11 ADRA1B CFTR CTSB MAP7 PCBP3 RAB11FIP1 SPATA18 TRIM71 PDZRN3 ADAMTS5 DPYSL5 TRPA1 LRRC4C AP3B2 PITX1 OTX2 ZNF362 OSBPL5 WDR86 KRT85 WDR77 OTP TPI1 LRRC24 NR4A1 RBP1 FBLN5 LHX8 PKLR PHF21A AMOTL1 EIF3J SRRM3 HOXC13 ASPA ARHGAP23 TGFB1I1 EVPL DLX2 SSH3 SLC60A2 ATOH8 MYF5 VPS16 CMSS1 UNC5C TMEM63B KRT34 PBK OPRK1 CBLN4 CCT6A NTRK1 CYP2E1 SLC5A4 USP10 IRX4 PEX10 VIPR2 ZNF697 C2CD2 AMMECR1 PITPNC1 TRPC7 HOXC8 KLHL25 POU3F1 ZNF195 EMX2 CD44 LRP12 ADAMTS12 F10 TLR2 ALDH2 TBL1XR1 FARP1 ARFGAP1 TTBK1 PCSK6 GALNT13 SYT14 XKR7 SFRP1 HLA-DMB IGFBP5 B3GALNT1 ERCC8 TPO FAM107B SCARA3 TMEM215 RNF208 CCNE1 GPR132 SLC34A3 POMGNT1 ZNF334 KCTD10 SLC16A5 PCDHB5 MT1G AKAP12 IGSF9B FBXL17 HIPK1 VOPP1 RERE SLC26A8 AARD DMTN FGF8 EPO NSG1 MCTP2 ZNF470 RAP1GDS1 MAFK ERRFI1 GPR25 KPNA1 RNF212 MFAP4 NRG1 BAG6 RGMB CD300LG C1QTNF6 TRIP6 SLC51B NCAN OR2Y1 F7 BCL2L14 PARVG SOX18 DRD1 C8orf58 SLC5A7 LGR6 DTWD1 UTF1 MOB2 FREM3 FCHSD2 HAND1 GXYLT2 ERICH3 BNIP2 GPR149 TIMP2 CS NPNT SP5 CYP4V2 PCDHGA1 CALML5 FAM219B SLC6A5 CCR5 HECW1 LMTK1 GRIA2 CYP1A1 DDAH1 C10orf105 ITIH3 COXFA4L3 HS6ST1 CSF2 SLURP1 ZNF430 SLC6A1 ERCC5 GPR156 GABRP NWD1 AKAP7 SST TCEAL2 CENPM TNNT3 ADGRL3 DACT3 CNMD KIF7 AUTS2 PADI1 SOX6 OR2T6 WIPF1 MEIOC OR2B2 MAP1LC3C SNN TNS2 LYRM4 KIAA0513 DIDO1 CHL1 IRF5 CYP27B1 BNC2 GCSAML CLASP2 KNDC1 CLEC4E EDA NTS TAS1R3 CLCNKA HOMER3 TFCP2L1 MSI2 CFAP65 GRHL2 DUOXA1 DRC9 CPNE5 EPHX1 NRG3 ILDR2 ZNF841 WNK3 CCR7 COX5B CAPN5 UTP14A ZNF304 PLA2G2E GANC CTDSPL2 YAP1 SIGLEC8 SOBP BLTP3A EPN3 CLDN16 MMEL1 HSD3B1 NAALAD2 PLCXD3 MACIR CNGA2 GRIN2B ADARB2 EPHA6 STEAP1 BOK SYPL2 NEFM HOXA10 THAP2 KCNC4 CASZ1 RAB6C CSMD3 ULK1 FDX1 CLGN OLFML1 CNTNAP1 GABRB3 PLEKHG4B PAGE5 GRIK2 NDRG4 FAM110A EPHA8 ZNF772 HOXA3 EPHB1 SLC7A2 CACNB2 CALD1 ASIC3 PABPC1 INA TINCR TNFRSF1A COL4A3 ZNF112 CYP4X1 CR1 F2RL1 CHCHD5 MDFIC MAPK15 TRPV6 TBX4 RIBC2 ZBTB45 HCFC1 PI15 MDFI ICAM5 PRRT1 ERCC1 EYS GNMT PRDX5 MLXIPL LCE5A GPR176 DCAF8L1 CRHR1 ABCB9 SH3D19 SIGLEC10 OR8B4 ZBTB47 KBTBD11 UNCX IRX3 ZNF385A KIF1B AJAP1 NFIX TRIM72 BMPR1B KCNJ1 RNF130 RGS6 TBX1 SLC4A11 ZNF846 CSGALNACT1 SLC50A1 B3GALT2 TSPAN18 ADGRL2 FGF13 IL15RA ANKRD46 CACNA1B PKHD1 NPFFR2 SPRY2 RDH10 MANBAL PLEKHH1 EHD1 SLC7A11 MEGF10 PCMT1 MEGF11 SSUH2 SLC5A8 IGSF3 KCNC2 PRMT8 SIPA1L1 DKKL1 PLXNB2 LAT2 FRG1 ADRA2C ELAVL3 BCL7A ENGASE ECRG4 RPL14 SLIT3 CCNI2 ANKRD23 HHATL NR2F2 KIF14 KANK4 HOXD3 COL14A1 CTNND2 KCNT1 TMEM198 UNC80 SLC16A11 WNT2 CHRNA2 ESRP2 SFRP2 PACS2 KLHL30 CCDC81 ODAD3 GTF2H1 SLC12A8 SLC24A5 KYNU SPTBN2 GLB1L3 PLA2G4C SLC38A12 LRRC49 COMMD3 PDE4C HSPG2 ANKRD34B SLC12A7 CHD7 MYT1L GPR4 SPART TSPAN4 DNASE1L2 NKX2-4 KRT13 RIPK4 RASSF8 HOXB2 SIRPB2 MATCAP1 CADM2 EXOC2 PPM1F IL17REL BCAR3 ZNF835 SCGB1C1 GPR139 CELF5 PRR18 DDR1 ZNF234 ST8SIA3 ARHGAP27 PTH2R C1QL1 C12orf42 MYO3A TNIP3 STXBP6 PDE4B PCDHGA4 TNFAIP2 ZC3H12A RUNX1T1 PLEKHO1 LDLRAD3 LRTM2 ANKRD11 SPMAP2 CFAP184 GPD2 VWCE FGD5 PSD BCL6 NIBAN2 PANX2 KDM4B NR4A2 PDXK TFAP2B DTNA CIROZ RTL8C HERC6 ZNF718 FOXE3 VSTM2A S100A6 KIAA1755 DLX4 RBPMS2 SPRR2B MSH3 MAML2 KLHL29 BICDL2 FAM90A1 NGB PPP2R2D BCOR CPXM2 FNIP2 TRPC3 SYMPK ENPP2 MCF2 DNPEP LCN6 IRF4 LHX3 FAXDC2 MFAP3L EPS8L1 ADORA2B CTR9 COMMD7 IZUMO1 HINT2 BBX POU6F2 ABCA4 LCE1F PDIA6 ALDH1A2 PCDH7 CCBE1 NEBL SYT8 CCDC177 SLC4A1AP RPS7 NPY5R DZIP1 SMC1B OPLAH COL4A5 CD300A PNPLA7 MYLK CCNY CD96 JARID2 OR10A3 PTPN2 KLHDC8A ZBED2 PDE10A TMEM171 GRIK3 ZNF148 MTMR9 PCSK2 EIF2AK4 GPR135 ZNF454 SAMD10 GOT2 GPR83 RNF185 SLFN13 CACNG2 PRKAR1B SLC6A11 WFDC8 GPRC5D ZIK1 CHN2 DAB2IP TUSC3 NHS TBC1D10B IRAK2 RSPH6A CDK5R2 TCEANC2 PRRG1 IL13RA1 CDKN1A SLC5A5 FMO2 OSBPL3 CTSE ACRBP LRRC2 YWHAE CNTNAP5 SNCG VTCN1 PRKACA TCF7L1 NUB1 ALOX12 ZNF518B TMEM176B DCAF12L1 SLC25A20 ALX4 NBPF1 RMDN2 PAX6 ZNF572 CCDC40 ANGPTL2 VEPH1 PKDCC COL6A2 ULBP2 PDGFA GALR1 TMEM179 ZFP42 POU3F2 KRTAP12-3 ARHGDIG FUBP1 ARHGEF10L KRT16 BNC1 ABCC5 COMP YWHAG GEM SLITRK4 HAGH BTK SNAP91 PTPN5 PAX7 GRIA4 KCNJ3 PGAM2 BTC EPS8 NPHS2 TMSB15B TNR FHL1 MXRA5 MAPK8IP2 ROPN1 ZAR1 PRTN3 SYTL4 TMEM129 KCNH1 BDKRB2 MST1 OR2L3 ABCC8 TLL1 PF4V1 IRAG1 FOXI1 LXN F5 ABLIM3 DEFB125 TERT CSPG4 TNFRSF19 LMTK3 BCHE LUZP2 VEGFC SCNN1G INS-IGF2 BTNL2 GPR45 ASTN1 KAT6B DPYSL4 FBXL7 KANK3 SASH1 COL4A1 DIO3 ELOVL2 ADGRV1 ZNF521 SPOCK1 C6orf15 LMX1B KCNQ2 PDCD1LG2 ATOH1 GRHL3 BCAR1 ASAP3 FZD1 RASAL1 ARFGAP3 TADA2B DHRS3 NT5M SLC7A13 GAL3ST3 HHAT TEAD1 ASXL3 PSKH2 SEMA5B SDHAF4 GPR162 MEGF6 CDH7 XRCC3 SLC24A2 ALPP PRRT2 MYH6 TMOD2 LARGE1 HES2 DVL3 KIRREL3 SMC5 BDH1 TUFT1 GDA PDE2A KLHDC8B LGI2 BHLHA15 CALCR SHLD2 MMP9 IGFBP2 ARMCX4 CDT1 MLLT1 EVC2 ADGRB2 PABPC3 MAEA PYY GLUD2 STXBP5L HLA-DOA CFAP53 CRMP1 TMEM144 SOX11 PLAAT3 SATB2 BCL9 CHAD HLA-E SFTPB SHISA2 KCNG3 SIM1 CD83 MACROD1 ITPK1 FOXB2 MAP3K6 PCDHAC2 SPATA4 PRAC2 TTLL13 OGDHL COX6B2 AMN PCDH17 DOK2 SLC35F1 CASP10 RIPPLY3 TCOF1 RPP25 PREX2 TCL1B CNPY1 SMTNL2 HTR1E CYC1 ARHGAP6 EGFLAM MS4A10 ZIC4 UBASH3B TMEM270 CRIM1 ZNF488 RSBN1 RPRM HPS6 DSP MYH4 ZNF701 OC90 CLCN7 CLCF1 TUSC1 MGST2 PTK6 PHACTR1 PSORS1C1 OTOP2 PTPRE UNC5B PALM SLITRK2 CHST11 SPRED3 FAM13A LRIT2 CXCL3 KCNA4 GALNT9 HOXB8 ADAMTS9 CCDC85C CFAP144 ST8SIA5 FAM110B PTPRD DHX40 CHD6 PMEPA1 DPP10 RGL3 HPN PTPN7 SUFU PIK3R1

Column: 11357_2014_9648_MOESM2_ESM.xls-sTable_3S-Unnamed_30
Caption: To evaluate genome-wide effects of aging and WY**1**  (XLS 7166 kb)
Genes (173): HEBP1 EMX2 BTG4 FILIP1L PCDHGA9 PRPF6 SAT2 ODC1 RASAL2 SMC1B CACNA1F SUPT7L WHR1 RTL9 TRMT112 RSPH6A FAHD1 CD96 ARV1 INSRR PRAC1 TMSB15B TNPO3 RPS18 METTL25B SPINK4 SLC16A1 GLCE LMTK1 SHE PCDHGA1 TSSK3 GFM1 ACAP1 IL17RB OR2L13 ZBED2 TMEM59 SOX2 PCDHGC3 CEBPA RAB1B LEPROT TENM4 PCDHGA6 GPC2 GLUD1 PCDHA12 PPP1R13L GPR158 PSORS1C2 HOXB6 RIDA TRHDE FIRRM RALGPS1 COL4A6 NOX5 PROSER3 NLRP4 PCDHGA11 PAXBP1 FBXL15 SLC25A29 RNF32 CCDC78 ACSF2 FAM222A HOXC5 HOXA11 CAMK2N2 TLX1 MYH7 LRRC14 PCDHAC2 PTRH1 HOXC6 GTF2F2 ERC2 HOXB5 MT1H CDK11A SACK1G INSYN2A COL4A1 DUOXA2 PTX3 RAB3D GHRL DOCK1 PCDHGA12 INHBA CDC73 LXN LTB4R2 PCDHA7 TMEM176A DDX25 NDUFAF2 TXNRD2 FAM227B UBTD1 PUS3 PARP10 EXOC3L1 DFFB PSPH CD4 TADA2B CHAT ISCA2 DHFR SYMPK SH3RF3 MYH11 TEX13A NEURL2 RWDD2A INS ZNF22 FMO3 C19orf47 APIP GRID1 PDZD7 ENKD1 OSBPL1A PLEKHA3 THAP10 PPP1R10 CACNA2D4 LIMS2 TSPEAR PGAP2 RIBC2 NPHS2 USH1G DNAH3 HPN COL4A4 RNF123 TNNI3 EPCAM RPS28 MRPL14 HAGHL TACC3 CRNKL1 PCDHGB5 EID3 COL4A2 PDIA2 TEAD2 PCDHA2 KRTAP5-3 DUOXA1 WDR97 PCDHA1 PBOV1 STARD3 SLC18A3 CDH23 SEC62 ACD PYDC1 ZIC1 UGT1A8 CACFD1 OMP PCED1A INS-IGF2 LRRTM1 PRKN

Column: 11357_2014_9648_MOESM2_ESM.xls-sTable_3S-Unnamed_31
Caption: To evaluate genome-wide effects of aging and WY**1**  (XLS 7166 kb)
Genes (15): PCDHGA6 SPESP1 PCDHGA11 PCDHA6 PCDHGA1 PCDHGA9 PCDHA3 NDUFS1 HOXC5 HOXC6 IGF2 PCDHGA12 PCDHA12 PCDHA1 CIDEB

Column: 11357_2014_9648_MOESM2_ESM.xls-sTable_3S-Unnamed_32
Caption: To evaluate genome-wide effects of aging and WY**1**  (XLS 7166 kb)
Genes (13): PCDHGA8 PCDHGB4 PCDHA6 PCDHGA11 PCDHGA9 PCDHA5 PCDHA9 PCDHAC1 PCDHGB1 PCDHGA5 PCDHA7 PCDHA10 PCDHGA1

Column: 11357_2014_9648_MOESM2_ESM.xls-sTable_5S-Supplemental_table_5S_primers_used_for_pyrosequencing_and_qPRC_validation_analysis
Caption: To evaluate genome-wide effects of aging and WY**1**  (XLS 7166 kb)
Genes (5): TNF DUSP22 ADAM12 PDK4 FABP4
